Paper: PMC6592777 (part 7 of 13)
Gene lists read by software from the paper's tables and supplementary files (Rummagene). Names were converted to human gene symbols, whatever the organism studied; row order is not kept.

Column: NIHMS1525330-supplement-Dataset_2.xlsx-pCDH_protein_Rep2-Symbol
Caption: 10 µM compared to DMSO-treated control cells (Fig. 3d, Supplementary Fig. 5b, c, and **Supplementary Dataset 2**)
Genes (359): ABCF1, ACAT1, ACIN1, ACTA1, ACTB, ACTBL2, AIMP1, ALDH18A1, ALDH1L2, ALYREF, ARGLU1, BCAS2, BCLAF1, BOLA2B, C1QBP, CALM3, CAPRIN1, CAPZB, CCT2, CCT5, CCT6A, CDC5L, CEP170, CHERP, CHTOP, CIRBP, CLNS1A, COPRS, CPLANE1, DBN1, DDX17, DDX20, DDX21, DDX39B, DDX3X, DDX41, DDX5, DHX15, DHX30, DHX9, DLAT, DNAJC7, E2F7, EBNA1BP2, EEF1A1, EEF1B2, EEF1G, EFTUD2, EIF2S2, EIF2S3, EIF3A, EIF3F, EIF3I, EIF4A3, EIF4B, ELAVL1, ELOB, EPRS1, ERH, EWSR1, FASN, FAU, FBL, FIP1L1, FLNA, FTSJ3, FUS, GAPDH, GLYR1, GNL3, GPATCH4, GRWD1, GTPBP4, H1-10, H1-2, H1-6, H2AC1, H2AX, H2AZ1, H2AZ2, H2BC12L, H2BC13, H2BC14, H2BC18, H3-3B, H3C12, H4C16, HDX, HIPK4, HMX3, HNRNPA0, HNRNPA1, HNRNPA1L2, HNRNPA2B1, HNRNPA3, HNRNPAB, HNRNPC, HNRNPD, HNRNPDL, HNRNPF, HNRNPH1, HNRNPH2, HNRNPK, HNRNPL, HNRNPM, HNRNPU, HSD17B10, HSPA1B, HSPA1L, HSPA5, HSPA6, HSPA8, HSPA9, IGF2BP1, IGF2BP2, IGF2BP3, IKBIP, ILF2, ILF3, IRS4, IVNS1ABP, JAK1, KCTD17, KCTD2, KCTD5, KHDRBS1, KIF11, KIF2A, KRI1, KRT3, KRT4, KRT5, KRT6A, KRT76, KRT78, KRT79, KRT9, LARP1, LIMA1, LMNA, LSM4, LUC7L3, LYAR, MAP1B, MAP4, MATR3, MIF, MRPL12, MTDH, MYBBP1A, MYH9, MYL12B, MYO1B, MYO6, NONO, NOP58, NPM1, NUCLEOLIN, NUMA1, PABPC1, PABPC1L, PABPC4, PABPN1, PARP1, PCBP1, PCBP2, PFKFB2, PFKFB3, PGAM5, PHF6, PLRG1, PNN, POLDIP3, POLR1G, POTEE, PPIA, PPM1B, PPP1CA, PPP1R10, PRDX1, PRMT5, PRPF19, PRPF3, PRPF31, PRPF4, PRPF6, PRPF8, PRPS1, PRPS1L1, PRRC2C, PSMA4, PSMD4, PTBP1, PUF60, PURA, QPCT, QPRT, RBM10, RBM14, RBM17, RBM8A, RBMX, REC8, RIOK1, RPA2, RPL10, RPL10A, RPL11, RPL12, RPL13, RPL13A, RPL14, RPL15, RPL17, RPL18, RPL18A, RPL19, RPL21, RPL23, RPL23A, RPL24, RPL26, RPL27, RPL27A, RPL28, RPL29, RPL3, RPL30, RPL31, RPL32, RPL35, RPL35A, RPL36, RPL36AL, RPL37A, RPL38, RPL39, RPL4, RPL5, RPL6, RPL7, RPL7A, RPL8, RPLP0, RPLP1, RPLP2, RPS10, RPS11, RPS12, RPS13, RPS14, RPS15, RPS15A, RPS16, RPS17, RPS18, RPS19, RPS2, RPS20, RPS23, RPS24, RPS25, RPS27A, RPS28, RPS29, RPS3, RPS3A, RPS4X, RPS5, RPS6, RPS7, RPS8, RPS9, RRBP1, RRP1B, RSL1D1, RTRAF, SAFB, SART1, SERBP1, SF3A1, SF3A2, SF3A3, SF3B1, SF3B2, SF3B3, SF3B5, SF3B6, SFPQ, SLC25A10, SLC25A5, SMCHD1, SMN1, SMN2, SNRNP200, SNRNP40, SNRPA1, SNRPB, SNRPD1, SNRPD2, SNRPD3, SNRPE, SNRPF, SNRPG, SNRPN, SNU13, SNW1, SPIN1, SPIN4, SPINDOC, SPTAN1, SPTBN1, SRP14, SRP9, SRPK1, SRPK3, SRRM2, SRSF1, SRSF3, SRSF9, STAU1, STK38, STK38L, SUB1, SYNCRIP, TAB1, TAF15, TAF4, TARDBP, TCP1, THOC7, THRAP3, TMOD3, TMPO, TP53, TRA2B, TRIM28, TRIP6, TTN, TUBA1A, TUBA4A, TUBB, TUBB4B, TXN, TXNDC12, U2AF2, U2SURP, USP39, VIM, WDR77, XRCC5, YBX1, YBX3, YWHAE, YWHAQ, ZC3H14, ZC3HAV1, ZMAT2, ZNF326

Column: NIHMS1525330-supplement-Dataset_2.xlsx-FKBP12_NLS_2_µM_Rep1-Symbol
Caption: 10 µM compared to DMSO-treated control cells (Fig. 3d, Supplementary Fig. 5b, c, and **Supplementary Dataset 2**)
Genes (1641): AAMP, AAR2, ABCC3, ABCE1, ABCF1, ABCF2, ABL1, ABT1, ACAP2, ACAT1, ACBD6, ACIN1, ACLY, ACTA1, ACTB, ACTBL2, ACTL6A, ACTR1A, ACTR1B, ACTR2, ADAMTS10, ADAMTS13, ADAMTS18, ADAR, ADNP, AFF1, AFG2A, AGO1, AGO2, AGO3, AGO4, AGTPBP1, AIMP1, AIMP2, AIP, AKAP1, AKAP11, AKAP12, AKAP8, ALB, ALDH18A1, ALDH1B1, ALDH2, ALKBH5, ALYREF, AMOT, ANAPC10, ANAPC16, ANAPC7, ANK3, ANKHD1, ANKHD1-EIF4EBP3, ANKRD17, ANKRD28, ANKRD52, ANLN, AP3B1, AP3D1, AP3M1, APC, APOBEC3C, AQR, ARAP2, ARHGAP21, ARHGEF1, ARHGEF10, ARHGEF2, ARID2, ARID4B, ARID5B, ARK2N, ARL6IP4, ARPC3, ASCC3, ASPH, ASPM, ASTE1, ATAD3B, ATG14, ATM, ATP10A, ATP5F1B, ATP6V1A, ATP6V1B2, ATP6V1D, ATP6V1E1, ATP6V1F, ATP6V1G1, ATRX, ATXN2, ATXN2L, AURKA, AURKB, AVEN, B3GALT5, BACH2, BAG2, BAG6, BBX, BCAS2, BCCIP, BCLAF1, BCOR, BCR, BDP1, BEND3, BIRC6, BLM, BLOC1S4, BLTP3A, BMS1, BOD1L1, BOLA2B, BOP1, BRCA1, BRD1, BRIX1, BUB1, BUB3, BUD13, BUD31, BYSL, C10orf71, C12orf43, C19orf53, C1QBP, C1orf35, C1orf52, C8orf33, CACYBP, CAD, CAMSAP1, CAMSAP2, CAMSAP3, CAPRIN1, CAPZA1, CAPZB, CARHSP1, CARMIL1, CARMIL2, CARS1, CASC3, CASP12, CASP2, CBLL1, CBS, CBX3, CBX4, CC2D1A, CCAR2, CCDC117, CCDC12, CCDC124, CCDC137, CCDC18, CCDC198, CCDC22, CCDC59, CCDC6, CCDC73, CCDC86, CCDC88A, CCDC9, CCNB1, CCNT1, CCNT2, CCT2, CCT3, CCT4, CCT5, CCT6A, CCT7, CCT8, CD2, CD2AP, CDC16, CDC23, CDC27, CDC40, CDC42BPA, CDC42BPB, CDC42EP1, CDC5L, CDC6, CDC73, CDCA8, CDH26, CDK1, CDK11B, CDK12, CDK13, CDK2, CDK9, CDKL5, CDKN2A, CDX2, CEBPZ, CEP170, CFAP100, CFAP20, CGGBP1, CHD3, CHD4, CHD5, CHD6, CHD7, CHD8, CHD9, CHERP, CHLSN, CHORDC1, CHTOP, CIAPIN1, CIRBP, CIT, CIZ1, CKAP2, CKAP5, CKB, CKMT1B, CLK4, CLNS1A, CLP1, CLSPN, CLTC, CMSS1, CNBP, CNN3, CNOT2, COIL, COL4A3, COL5A2, COL6A1, COPA, COPRS, COPS2, CORO1C, CPNE3, CPSF4, CPSF6, CRKL, CRNKL1, CSDE1, CSK, CSNK1A1, CSNK1E, CSNK2A1, CSNK2A2, CSNK2B, CSTB, CTCF, CTIF, CTNNB1, CTPS1, CTR9, CTTN, CTU1, CUL7, CUX2, CXXC1, CYCS, CYFIP1, CYFIP2, DAP3, DARS1, DAXX, DBN1, DBR1, DCAF1, DCAF13, DCAF16, DCAF7, DCTN1, DDA1, DDB1, DDT, DDTL, DDX1, DDX10, DDX17, DDX18, DDX20, DDX21, DDX23, DDX24, DDX27, DDX28, DDX31, DDX39B, DDX3X, DDX3Y, DDX41, DDX47, DDX49, DDX5, DDX50, DDX51, DDX52, DDX54, DDX55, DDX56, DDX6, DEK, DENR, DES, DFFA, DGCR8, DHX15, DHX29, DHX30, DHX36, DHX37, DHX38, DHX40, DHX57, DHX8, DHX9, DICER1, DIMT1, DKC1, DMXL1, DNAH11, DNAH17, DNAH2, DNAH6, DNAI3, DNAI7, DNAJA1, DNAJA3, DNAJC21, DNAJC7, DNM3, DNMT1, DOCK7, DOK7, DOT1L, DPF2, DPY30, DRG1, DSP, DST, DTL, DTNBP1, DUSP11, DVL2, DVL3, DYNC1H1, DYNC2H1, DYNLL1, DYRK3, E2F7, EBNA1BP2, ECD, ECT2, EDC3, EEF1A1, EEF1B2, EEF1D, EEF1G, EEF2, EEFSEC, EFCAB5, EFTUD2, EIF2A, EIF2AK1, EIF2AK2, EIF2B1, EIF2B2, EIF2B4, EIF2S1, EIF2S2, EIF2S3, EIF3A, EIF3B, EIF3CL, EIF3D, EIF3E, EIF3F, EIF3G, EIF3I, EIF3L, EIF4A1, EIF4A3, EIF4B, EIF4G1, EIF4G2, EIF5AL1, EIF5B, EIF6, ELAC2, ELAVL1, ELOB, ELOC, EMD, EMG1, EML5, ENPP3, ENY2, EPHB2, EPRS1, EPS15L1, ERCC2, ERCC4, ERCC6L, ERH, ERI1, ERICH1, ERICH3, ESF1, ESPL1, EWSR1, EXOSC1, EXOSC10, EXOSC2, EXOSC3, EXOSC4, EXOSC5, EXOSC6, EXOSC7, EXOSC9, EXT1, EZH2, F8, FAM117B, FAM120A, FAM151B, FAM193A, FAM76B, FAM78A, FARSA, FARSB, FASN, FAU, FBL, FBLN1, FBXO34, FCF1, FHAD1, FHL2, FILIP1, FIP1L1, FKBP10, FKBP1A, FKBP1B, FKBP1C, FLACC1, FLCN, FLII, FLNA, FLNB, FLNC, FMN2, FMR1, FNTA, FNTB, FOCAD, FOXK2, FRG1, FRMPD3, FTSJ3, FUBP3, FUS, FXR1, FXR2, G3BP1, G3BP2, GAR1, GART, GATAD2A, GATAD2B, GATD1, GATD3, GEMIN2, GEMIN4, GEMIN5, GHSR, GID8, GIGYF2, GLRX3, GLYR1, GMPS, GNAL, GNAS, GNB1L, GNL2, GNL3, GNL3L, GOLGA2, GOLGA3, GON4L, GOPC, GORASP2, GOT2, GPANK1, GPATCH1, GPATCH4, GPATCH8, GPN1, GPR83, GRB2, GRIPAP1, GRSF1, GRWD1, GSPT1, GSPT2, GTF2F2, GTF2H2C_2, GTF2H4, GTF2I, GTF3C1, GTF3C2, GTF3C3, GTF3C4, GTF3C5, GTPBP1, GTPBP2, GTPBP4, GTSE1, H1-0, H1-10, H1-2, H1-4, H1-6, H2AC1, H2AC17, H2AC20, H2AC21, H2AJ, H2AX, H2AZ1, H2AZ2, H2BC12L, H2BC13, H2BC14, H2BC18, H3-3B, H3C12, H4C16, HABP4, HACD3, HADHA, HADHB, HAT1, HCFC1, HDAC1, HDAC2, HDAC6, HDLBP, HDX, HECTD1, HELZ2, HEPHL1, HERC1, HERC2, HEXIM1, HIRIP3, HMGA1, HMGN1, HMMR, HMX3, HNRNPA0, HNRNPA1, HNRNPA1L2, HNRNPA2B1, HNRNPA3, HNRNPAB, HNRNPC, HNRNPD, HNRNPDL, HNRNPF, HNRNPH1, HNRNPH2, HNRNPK, HNRNPL, HNRNPLL, HNRNPM, HNRNPR, HNRNPU, HNRNPUL1, HNRNPUL2, HP1BP3, HRNR, HSP90AA1, HSP90AB1, HSPA1B, HSPA1L, HSPA4, HSPA5, HSPA6, HSPA8, HSPA9, HSPB1, HSPD1, HSPH1, HTATSF1, HUWE1, IARS1, ICE1, IGF2BP1, IGF2BP2, IK, ILF2, ILF3, INCENP, INPPL1, INTS1, INTS14, INTS3, INTU, IPO4, IPO5, IPO8, IQGAP1, IQSEC2, IRS4, ISG20L2, ISY1, ITGB5, ITSN2, IVNS1ABP, IWS1, JAK1, JMJD6, JUN, JUP, KARS1, KAT6A, KBTBD2, KBTBD6, KCTD12, KCTD16, KCTD17, KCTD2, KCTD5, KEAP1, KHDRBS1, KHSRP, KIAA0586, KIAA1614, KIAA1671, KIF11, KIF13A, KIF14, KIF15, KIF18A, KIF19, KIF20B, KIF21B, KIF2A, KIF2C, KIF4A, KIFC1, KMT2A, KMT2B, KNOP1, KPNA2, KPNB1, KPRP, KRABD3, KRI1, KRR1, KRT1, KRT10, KRT12, KRT14, KRT16, KRT17, KRT2, KRT32, KRT5, KRT6A, KRT78, KRT8, KRT9, KTN1, LAMB2, LAP3, LARP1, LARP4, LARP7, LARS1, LAS1L, LBR, LDHC, LEMD3, LEO1, LIMA1, LIMD1, LIN28B, LLGL1, LLPH, LMNB1, LRP1, LRPPRC, LRRC49, LRRC59, LRRFIP1, LSG1, LSM14A, LSM3, LSM4, LTV1, LUC7L2, LUZP1, LVRN, LYAR, LYLDT1, MACROH2A1, MAGED1, MAK16, MAML3, MAP1A, MAP1B, MAP1S, MAP3K4, MAP3K7, MAP4, MAP4K4, MAP7D1, MAP9, MARCKS, MAT2A, MATK, MATR3, MAZ, MBD3, MCM10, MCM3, MCM7, MCM8, MCMBP, MCRS1, MDN1, MED1, MELK, MEPCE, METAP2, MFAP1, MGA, MICAL3, MICU2, MIF, MIS18BP1, MKI67, MKLN1, MKRN2, MLKL, MLXIP, MMS19, MOGS, MORC2, MORC3, MORF4L1, MORF4L2, MOV10, MPHOSPH10, MPHOSPH6, MRFAP1, MRM3, MRPL12, MRPL15, MRPL21, MRPL24, MRPL3, MRPL4, MRPL40, MRPL46, MRPL50, MRPL52, MRPS12, MRPS17, MRPS18B, MRPS2, MRPS22, MRPS26, MRPS27, MRPS28, MRPS34, MRPS35, MRPS7, MRPS9, MRTO4, MSI1, MSI2, MSL1, MTA1, MTA2, MTA3, MTDH, MTF2, MTHFD1, MTHFD1L, MTHFSD, MTIF3, MTMR1, MTMR2, MTPAP, MTPN, MTREX, MUTYH, MYBBP1A, MYCBP, MYCBP2, MYH10, MYH9, MYO15A, MYO16, MYO1B, MYO1C, MYO1D, MYO5A, MYO6, NAA35, NACA, NAF1, NAP1L1, NAP1L4, NAT10, NAV2, NAV3, NCAPD2, NCAPD3, NCAPH, NCBP1, NCBP2, NCKAP5, NCOA3, NCOA5, NCOR1, NEB, NEFH, NEK9, NELFE, NEMF, NFRKB, NFX1, NHP2, NHSL3, NIFK, NIP7, NISCH, NKAP, NKD2, NKRF, NKTR, NLE1, NOB1, NOC2L, NOC3L, NOC4L, NOL10, NOL6, NOL7, NOL8, NOL9, NOLC1, NOM1, NOMO2, NONO, NOP10, NOP14, NOP16, NOP2, NOP53, NOP56, NOP58, NOP9, NOSIP, NPHP1, NPLOC4, NPM1, NPM3, NR4A1, NRAP, NRDC, NSA2, NSD2, NSL1, NSUN2, NSUN5, NT5C3A, NT5DC2, NUCLEOLIN, NUFIP2, NUMA1, NUMBL, NUP133, NUP153, NUP205, NUP42, NUP50, NUP88, NUSAP1, NVL, NXF1, NXN, OBI1, OGFR, OGT, OS9, OSBPL6, OTUB1, OTUD4, OTULIN, P4HB, P4HTM, PA2G4, PABPC1, PABPC4, PABPN1, PAF1, PAICS, PAK1IP1, PALM2AKAP2, PAPOLG, PAPPA2, PARP1, PARP2, PASK, PATL1, PATZ1, PCBP1, PCBP2, PCF11, PCGF6, PCLAF, PCNT, PCNX3, PCYT1A, PDCD11, PDCD2L, PDIA3, PDIA4, PDIA6, PDS5A, PDZD11, PELP1, PER1, PES1, PEX5, PFAS, PFDN2, PFKFB3, PFKFB4, PGAM5, PHAX, PHF10, PHF3, PHF5A, PHF6, PHF8, PHGDH, PHRF1, PIAS4, PIGA, PIN1, PINX1, PIP5K1A, PITRM1, PJA1, PJA2, PKD1, PKN2, PLA2G4B, PLCB1, PLCD3, PLEKHA5, PLK1, PLRG1, PLS3, PML, PNN, PNO1, POLA1, POLA2, POLDIP3, POLQ, POLR1A, POLR1B, POLR1E, POLR1G, POLR1H, POLR2A, POLR2B, POLR2E, POLR3A, POLRMT, POP1, POP4, POP5, POP7, POTEE, PPAN, PPAN-P2RY11, PPHLN1, PPIA, PPIE, PPIH, PPIL4, PPM1B, PPM1G, PPP1CA, PPP1CB, PPP1R10, PPP2CB, PPP2R1A, PPP2R2A, PPP4C, PPP4R2, PPP6R1, PPP6R3, PQBP1, PRC1, PRDM15, PRDX1, PRDX2, PRDX4, PRG4, PRKAR1A, PRKDC, PRKRA, PRKRIP1, PRMT1, PRMT3, PRMT5, PROSER1, PROSER2, PRP4K, PRPF19, PRPF3, PRPF31, PRPF4, PRPF40A, PRPF6, PRPF8, PRPS1, PRPS1L1, PRPS2, PRR12, PRR14L, PRRC2A, PRRC2B, PRRC2C, PRSS1, PRSS2, PRSS3, PSIP1, PSMA2, PSMA4, PSMA5, PSMA6, PSMC1, PSMC2, PSMC4, PSMC5, PSMD1, PSMD11, PSMD2, PSMD3, PSMD6, PTBP1, PTCD3, PTOV1, PTPA, PTPN11, PTPN13, PUF60, PUM3, PURA, PWP1, PWP2, PYM1, QPCT, QPRT, R3HDM1, RAB11FIP1, RABGGTB, RACGAP1, RACK1, RAD54B, RADIL, RADX, RAE1, RAN, RANBP2, RANBP3, RANBP9, RANGAP1, RAPGEF6, RARS1, RBBP4, RBBP6, RBBP7, RBM10, RBM14, RBM15, RBM19, RBM22, RBM25, RBM28, RBM3, RBM33, RBM34, RBM39, RBM4, RBM42, RBM5, RBM6, RBM7, RBMX, RCC2, RCL1, RECQL4, REPIN1, REST, REXO4, RFC3, RFC5, RFWD3, RGL4, RIF1, RIMOC1, RIMS2, RIOK1, RIOK2, RIOX2, RIPK1, RIPOR1, RNF10, RNF113A, RNF138, RNF40, RNPS1, ROCK1, RPA3, RPAP1, RPF1, RPF2, RPL10, RPL10A, RPL11, RPL12, RPL13, RPL13A, RPL14, RPL15, RPL17, RPL18, RPL18A, RPL19, RPL21, RPL22, RPL22L1, RPL23, RPL23A, RPL24, RPL26, RPL27, RPL27A, RPL28, RPL29, RPL3, RPL30, RPL31, RPL32, RPL34, RPL35, RPL35A, RPL36, RPL36AL, RPL37A, RPL38, RPL39, RPL3L, RPL4, RPL5, RPL6, RPL7, RPL7A, RPL7L1, RPL8, RPLP0, RPLP1, RPLP2, RPN1, RPP30, RPRD2, RPS10, RPS11, RPS12, RPS13, RPS14, RPS15, RPS15A, RPS16, RPS17, RPS18, RPS19, RPS2, RPS20, RPS23, RPS24, RPS25, RPS27, RPS27A, RPS28, RPS29, RPS3, RPS3A, RPS4X, RPS5, RPS6, RPS7, RPS8, RPS9, RPSA2, RPUSD4, RRBP1, RRM1, RRP1, RRP12, RRP15, RRP1B, RRP36, RRP7A, RRP8, RRS1, RSBN1L, RSL1D1, RSL24D1, RTCB, RTRAF, RUBCN, RUVBL1, RUVBL2, S100A7, S100A8, S100A9, SAFB, SAFB2, SAMHD1, SAP18, SAP30, SART1, SART3, SBF1, SCAF1, SCML2, SCP2, SCRIB, SCUBE2, SDAD1, SDE2, SEC16A, SEC63, SECISBP2, SENP3, SENP5, SERBP1, SET, SETBP1, SETD2, SETX, SF1, SF3A1, SF3A2, SF3A3, SF3B1, SF3B2, SF3B3, SF3B4, SF3B5, SF3B6, SFN, SFPQ, SGCB, SGIP1, SGO1, SH2D7, SHMT2, SIN3A, SIRT1, SKIC8, SKP1, SLAIN1, SLAIN2, SLBP, SLC25A1, SLC25A10, SLC25A11, SLC25A13, SLC25A17, SLC25A22, SLC25A3, SLC25A5, SLC25A6, SLC4A1AP, SLIT2, SLITRK5, SMARCA1, SMARCA4, SMARCA5, SMARCAD1, SMARCC1, SMARCC2, SMC1A, SMC2, SMC4, SMCHD1, SMG5, SMN1, SMN2, SMNDC1, SMU1, SND1, SNRNP200, SNRNP40, SNRNP70, SNRPA, SNRPA1, SNRPB, SNRPB2, SNRPD1, SNRPD2, SNRPD3, SNRPE, SNRPF, SNRPG, SNRPN, SNU13, SNX29, SNX7, SNX8, SON, SORCS2, SORD, SP8, SP9, SPAG4, SPAG5, SPATA31H1, SPATS2, SPATS2L, SPIN1, SPIN2B, SPINDOC, SPMIP7, SPOUT1, SPTAN1, SPTB, SPTBN1, SPTBN5, SPTLC2, SPTY2D1, SRFBP1, SRP14, SRP68, SRP72, SRP9, SRPK1, SRPK2, SRRM2, SRRT, SRSF1, SRSF10, SRSF12, SRSF2, SRSF3, SRSF4, SRSF5, SRSF6, SRSF7, SRSF9, SSB, STARD5, STARD8, STAT3, STAU1, STAU2, STIMATE-MUSTN1, STIP1, STK31, STK38, STK38L, STRAP, STRBP, STRN, STUB1, SUB1, SUCO, SUPT4H1, SUPT5H, SURF6, SUZ12, SYNCRIP, SYNE1, SYNE2, TAB1, TAB2, TAB3, TACC2, TAF15, TAF1L, TAF2, TAF4, TAF6L, TANC1, TARDBP, TARS1, TASOR, TASOR2, TBC1D10B, TBC1D4, TBL2, TBL3, TCAF1, TCEAL1, TCERG1, TCF20, TCF25, TCOF1, TCP1, TECR, TET2, TEX10, TFR2, THAP11, THOC1, THOC2, THOC3, THRAP3, TICRR, TIMELESS, TLK1, TLK2, TLN1, TMA16, TMEM67, TMOD3, TMPO, TNIK, TNN, TNRC6B, TOE1, TOGARAM2, TOP1, TOP1MT, TOP3B, TOPBP1, TP53, TP53BP1, TPCN1, TPM3, TPX2, TRA2A, TRA2B, TRIM25, TRIM26, TRIM28, TRIM33, TRIM39, TRIM48, TRIM55, TRIM56, TRIM65, TRIP12, TRIP4, TRIP6, TRMT1, TRMT10C, TRMT1L, TRMT2A, TRMT6, TRRAP, TSLIG3A, TSPYL1, TSR1, TSSC4, TSTD2, TTC21B, TTLL4, TTN, TUBA1A, TUBA4A, TUBB, TUBB1, TUBB4B, TUBB6, TUT4, TUT7, TWF1, TXLNA, TXN, TXNDC12, TXNDC5, TXNRD1, TXNRD2, TXNRD3, TYSND1, U2AF1, U2SURP, UBA1, UBA52, UBA6, UBAP2, UBAP2L, UBE2O, UBE3C, UBE4A, UBR2, UBR4, UBR5, UBXN7, UGGT1, UHRF1, UIMC1, UPF1, UPF2, UPF3B, UQCRH, URB1, URB2, USP10, USP11, USP15, USP36, USP39, USP43, USP9X, UTP11, UTP14A, UTP18, UTP20, UTP23, UTP4, UTRN, UTY, VCP, VIM, VIRMA, VRK2, WAC, WAPL, WARS1, WDFY3, WDHD1, WDR12, WDR26, WDR27, WDR3, WDR33, WDR36, WDR43, WDR46, WDR5, WDR55, WDR6, WDR74, WDR77, WDR81, WDR82, WIZ, WWC2, WWC3, XIAP, XRCC5, XRCC6, XRN1, XRN2, YBX1, YBX3, YLPM1, YTHDC1, YTHDC2, YTHDF1, YTHDF2, YWHAB, YWHAE, YWHAG, YWHAQ, YWHAZ, ZBP1, ZBTB24, ZC3H11A, ZC3H15, ZC3H18, ZC3H6, ZC3H8, ZC3HAV1, ZC3HAV1L, ZCCHC14, ZCCHC3, ZCCHC8, ZCCHC9, ZDBF2, ZFC3H1, ZFP42, ZFR, ZFYVE9, ZKSCAN8, ZMAT2, ZNF184, ZNF189, ZNF24, ZNF267, ZNF275, ZNF318, ZNF326, ZNF346, ZNF383, ZNF385A, ZNF428, ZNF430, ZNF445, ZNF460, ZNF469, ZNF48, ZNF502, ZNF513, ZNF518B, ZNF574, ZNF579, ZNF585A, ZNF585B, ZNF593, ZNF600, ZNF629, ZNF638, ZNF664, ZNF668, ZNF689, ZNF711, ZNF768, ZNF771, ZNF787, ZNF827, ZNF865, ZNHIT6, ZRANB2, ZXDC, ZYX

Column: NIHMS1525330-supplement-Dataset_2.xlsx-FKBP12_NLS_2_µM_Rep2-Symbol
Caption: 10 µM compared to DMSO-treated control cells (Fig. 3d, Supplementary Fig. 5b, c, and **Supplementary Dataset 2**)
Genes (1117): ABCF1, ABT1, ACAP2, ACIN1, ACLY, ACTA1, ACTB, ACTBL2, ADAMTS7, ADAR, ADCY10, AFF3, AFG2A, AFG2B, AGO4, AGTPBP1, AIMP1, AIMP2, AKAP1, AKAP8, AKAP9, ALB, ALCAM, ALDH18A1, ALDH1A1, ALDH1B1, ALDH2, ALYREF, AMOT, ANAPC1, ANK1, ANKHD1, ANKRD17, ANKRD28, ANXA6, AP2A1, AP2A2, APOBEC3C, ARGFX, ARGLU1, ARHGEF2, ARHGEF37, ARID2, ASCC3, ASPH, ATAD3A, ATAD3B, ATP6V1A, ATP6V1B2, ATP6V1G1, ATXN2, ATXN2L, AURKA, AURKB, BCAS2, BCLAF1, BEND3, BLM, BMS1, BOLA2B, BOP1, BRIX1, BRMS1L, BUB3, BUD13, BYSL, C12orf43, C18orf21, C19orf53, C1QBP, C1orf35, C1orf52, C8orf33, CACNA1A, CACNA2D2, CALCOCO2, CALM3, CAMSAP3, CAPRIN1, CAPZA1, CAPZB, CASC3, CASP12, CBLL1, CBX3, CBX4, CBX6, CCDC12, CCDC137, CCDC86, CCDC88A, CCDC88B, CCN2, CCT2, CCT5, CCT6A, CCT8, CDC5L, CDCA8, CDK12, CDK13, CDKN2A, CDX2, CEBPZ, CEP170, CFAP20, CGGBP1, CHD3, CHD4, CHD5, CHD8, CHERP, CHLSN, CHTOP, CIRBP, CKAP2, CKAP4, CKAP5, CLNS1A, CLSPN, CMSS1, CMTR1, CNBP, CNKSR2, COA8, COIL, COL2A1, COL5A2, COPRS, CORO1C, CPNE3, CPSF1, CPSF2, CPSF4, CPSF6, CRKL, CSDE1, CSNK1A1, CSNK1E, CSNK2A1, CSNK2A2, CSNK2B, CSTB, CTCF, CTIF, CTPS1, CXCR2, CYCS, DARS1, DCAF13, DCAF16, DDB1, DDX1, DDX10, DDX17, DDX18, DDX20, DDX21, DDX24, DDX27, DDX28, DDX31, DDX39B, DDX3X, DDX41, DDX47, DDX49, DDX5, DDX50, DDX51, DDX52, DDX54, DDX55, DDX56, DDX6, DECR1, DFFA, DGCR8, DGKE, DHX15, DHX29, DHX30, DHX36, DHX37, DHX57, DHX8, DHX9, DICER1, DIDO1, DIMT1, DKC1, DLG3, DNAH10, DNAJA1, DNAJA2, DNAJA3, DNAJC13, DNMT1, DOCK7, DPH7, DRG1, DROSHA, DSC2, DST, DUS3L, DYNC2H1, DYNLL1, E2F7, EBNA1BP2, ECPAS, ECT2, EED, EEF1A1, EEF1B2, EEF1D, EEF1G, EEF2, EFTUD2, EIF2AK2, EIF2S1, EIF2S2, EIF2S3, EIF3A, EIF3B, EIF3D, EIF3E, EIF3F, EIF3G, EIF3I, EIF3M, EIF4A1, EIF4A3, EIF4B, EIF4G1, EIF5AL1, EIF5B, EIF6, ELAVL1, ELL, ELOA, ELOB, EMD, EMG1, ENO1, EPRS1, ERCC6, ERH, ESF1, EWSR1, EXOSC1, EXOSC10, EXOSC2, EXOSC3, EXOSC4, EXOSC5, EXOSC6, EXOSC7, EXOSC8, EXOSC9, FAM120A, FAM120B, FAM151B, FAM193B, FAM32A, FAM9B, FARSB, FASN, FAU, FBL, FBLN1, FBXO34, FHL2, FIP1L1, FKBP10, FKBP1A, FKBP1B, FKBP1C, FLG2, FLNA, FLNB, FLNC, FMR1, FTSJ3, FUS, FXR1, FXR2, G3BP1, G3BP2, GAB2, GAL3ST1, GAR1, GAS2L3, GATAD2A, GATAD2B, GATD3, GCC2, GEMIN4, GID8, GLI2, GLYR1, GNL2, GNL3, GNL3L, GOLGA2, GOLGA3, GPANK1, GPATCH4, GPBP1, GRIN3A, GRIPAP1, GRN, GRSF1, GRWD1, GTF2H2C_2, GTF2I, GTF3C1, GTF3C2, GTF3C4, GTF3C5, GTPBP1, GTPBP4, GZF1, H1-0, H1-1, H1-10, H1-2, H1-3, H1-4, H1-5, H1-6, H2AC1, H2AC17, H2AC20, H2AC21, H2AC25, H2AJ, H2AX, H2AZ1, H2AZ2, H2BC14, H2BC18, H3-3B, H3-7, H3C12, H4C16, HACD3, HCFC1, HDAC2, HDX, HEATR1, HEATR3, HERC5, HEXIM1, HJURP, HMGA1, HMX3, HNRNPA0, HNRNPA1, HNRNPA2B1, HNRNPA3, HNRNPAB, HNRNPC, HNRNPD, HNRNPDL, HNRNPF, HNRNPH1, HNRNPH2, HNRNPK, HNRNPL, HNRNPLL, HNRNPM, HNRNPR, HNRNPU, HNRNPUL1, HNRNPUL2, HP1BP3, HRNR, HSD17B2, HSPA1B, HSPA1L, HSPA2, HSPA5, HSPA6, HSPA8, HSPA9, HSPD1, HSPH1, HTATSF1, HUWE1, IARS1, ICE1, IGF2BP1, IGF2BP2, IGF2BP3, IK, ILF2, ILF3, INCENP, IPO4, IQGAP2, IRS4, ISG20L2, ISY1, IVNS1ABP, JAK1, JARID2, JMJD6, JUN, KALRN, KCTD17, KCTD2, KCTD5, KHDRBS1, KHSRP, KIAA0408, KIF11, KIF20B, KIF2A, KIF2C, KIF5B, KIFC1, KLC1, KLF3, KNOP1, KPNA1, KPNA2, KPRP, KRI1, KRR1, KRT1, KRT10, KRT14, KRT16, KRT2, KRT28, KRT4, KRT5, KRT6A, KRT7, KRT73, KRT74, KRT9, KTN1, LAP3, LARP1, LARP4, LARP4B, LAS1L, LBR, LEMD3, LENG8, LEO1, LIMD1, LIN7A, LIN7C, LLPH, LRRC47, LRRC59, LRRIQ1, LSM12, LSM14A, LSM4, LTV1, LUC7L2, LYAR, MACF1, MACROH2A1, MAGED1, MAGED2, MAML3, MAP1B, MAP3K1, MAP3K12, MAP3K4, MAP3K7, MAP4, MAP4K4, MAP7D1, MATR3, MAZ, MCM3, MCM9, MDN1, MED1, MGA, MICU1, MIF, MKI67, MKRN2, MLLT3, MOB2, MORC2, MORF4L1, MORF4L2, MOV10, MPHOSPH10, MPHOSPH6, MPLKIP, MRM3, MRPL12, MRPL15, MRPL32, MRPL41, MRPL50, MRPS17, MRPS18B, MRPS22, MRPS26, MRPS34, MRPS5, MRPS7, MRPS9, MRTO4, MSI1, MSI2, MTA2, MTDH, MTG2, MTHFD1L, MTPAP, MTREX, MYBBP1A, MYCBP, MYEF2, MYH10, MYH7B, MYH9, MYL6, MYO1B, MYO1C, MYO1D, MYO6, NACA, NACA2, NAP1L1, NAT10, NCBP1, NEB, NEFM, NEK9, NEMF, NFAM1, NFX1, NFXL1, NHP2, NIFK, NIP7, NKRF, NKTR, NOA1, NOB1, NOC2L, NOC3L, NOC4L, NOL10, NOL12, NOL6, NOL7, NOL8, NOL9, NOLC1, NOM1, NONO, NOP10, NOP14, NOP16, NOP2, NOP53, NOP56, NOP58, NOSIP, NPM1, NPM3, NSA2, NSD1, NSD2, NSUN2, NSUN5, NT5E, NUCLEOLIN, NUFIP2, NUMA1, NUP50, NUSAP1, NVL, NXN, OBSL1, ODAD2, OSBPL9, OTUD4, OTULIN, P4HB, PA2G4, PABPC1, PABPC1L2B, PABPC4, PAF1, PAK1IP1, PARN, PARP1, PARP2, PATL1, PATZ1, PCBP1, PCBP2, PDCD11, PDIA3, PDIA4, PDIA6, PELP1, PES1, PFKFB3, PGAM5, PHAX, PHF2, PHF3, PHF5A, PHF6, PHF8, PIEZO2, PIK3R3, PIP5K1A, PKN2, PLCD3, PLCH2, PLK1, PLRG1, PLS3, PLXNA3, PMPCB, PNN, PNO1, POLDIP3, POLL, POLR1A, POLR1B, POLR1C, POLR1E, POLR1G, POLR2A, POLR2B, POLR2E, POLR3A, POLRMT, POP1, POP4, POP7, PPAN, PPAN-P2RY11, PPFIBP2, PPHLN1, PPIE, PPIH, PPL, PPM1B, PPM1G, PPP1CA, PPP1CB, PPP1R10, PPP4R1, PPP6R3, PQBP1, PRC1, PRDX1, PRDX4, PRKDC, PRKRA, PRMT1, PRMT5, PRPF19, PRPF3, PRPF31, PRPF4, PRPF6, PRPF8, PRPS1, PRPS1L1, PRR14, PRRC2A, PRRC2B, PRRC2C, PRSS3, PSMC2, PSMC3, PSMD2, PSMD7, PSME4, PSRC1, PTBP1, PTCD3, PTOV1, PTPN13, PUF60, PUM1, PUM3, PURA, PWP1, PWP2, PYM1, QPCT, QPCTL, RACK1, RAD50, RADIL, RAE1, RAF1, RARS1, RBBP4, RBBP6, RBBP7, RBM10, RBM14, RBM15, RBM19, RBM28, RBM3, RBM34, RBM39, RBM4, RBM42, RBM5, RBM6, RBM8A, RBMX, RCC2, RCL1, REC8, RECQL4, REXO4, RFC1, RFC3, RFC5, RHBDF1, RIF1, RIMOC1, RIOK1, RIOX2, RMP64, RNASE2, RNF113A, RNPS1, RPF1, RPF2, RPL10, RPL10A, RPL11, RPL12, RPL13, RPL13A, RPL14, RPL15, RPL17, RPL18, RPL18A, RPL19, RPL21, RPL22, RPL22L1, RPL23, RPL23A, RPL24, RPL26, RPL27, RPL27A, RPL28, RPL29, RPL3, RPL30, RPL31, RPL32, RPL34, RPL35, RPL35A, RPL36, RPL36AL, RPL37, RPL37A, RPL38, RPL39, RPL3L, RPL4, RPL5, RPL6, RPL7, RPL7A, RPL7L1, RPL8, RPLP0, RPLP1, RPLP2, RPP25L, RPP30, RPP38, RPS10, RPS11, RPS12, RPS13, RPS14, RPS15, RPS15A, RPS16, RPS17, RPS18, RPS19, RPS19BP1, RPS2, RPS20, RPS23, RPS24, RPS25, RPS27, RPS27A, RPS27L, RPS28, RPS29, RPS3, RPS3A, RPS4X, RPS5, RPS6, RPS6KC1, RPS7, RPS8, RPS9, RRBP1, RRP1, RRP12, RRP15, RRP1B, RRP36, RRP7A, RRP8, RRP9, RRS1, RSBN1, RSBN1L, RSL1D1, RTCB, RUVBL1, RUVBL2, SAFB2, SAGE1, SAP18, SAP30, SART1, SART3, SCAF1, SCAPER, SDAD1, SDE2, SEC63, SEMA6C, SENP3, SERBP1, SF3A1, SF3A2, SF3A3, SF3B1, SF3B2, SF3B3, SF3B4, SF3B5, SF3B6, SFPQ, SFSWAP, SIN3A, SINHCAF, SKIC2, SLAIN1, SLBP, SLC25A1, SLC25A10, SLC25A5, SLC25A6, SLC4A1AP, SLC9C1, SLIT2, SLX9, SMARCA4, SMARCA5, SMARCE1, SMC1A, SMC2, SMC4, SMC6, SMCHD1, SMN1, SMN2, SMNDC1, SMTN, SMU1, SNRNP200, SNRNP40, SNRNP70, SNRPA1, SNRPB, SNRPC, SNRPD1, SNRPD2, SNRPD3, SNRPF, SNRPG, SNRPN, SNTG1, SNU13, SNW1, SNX29, SON, SPATS2L, SPG11, SPIN1, SPIN3, SPINDOC, SPOUT1, SPTAN1, SPTB, SPTBN1, SPTBN2, SPTBN4, SPTY2D1, SRP14, SRP68, SRP72, SRP9, SRPK1, SRPK2, SRRM2, SRRT, SRSF1, SRSF10, SRSF2, SRSF3, SRSF4, SRSF5, SRSF6, SRSF7, SRSF9, SSB, SSRP1, STARD5, STAU1, STAU2, STK38, STK38L, STRAP, STRBP, SUB1, SUGP2, SUPT5H, SURF6, SUZ12, SYNCRIP, SYNE1, SYNE2, TAB1, TAB2, TAF10, TAF15, TAF4, TARDBP, TASOR, TBC1D21, TBC1D4, TBL2, TBL3, TCAF1, TCEAL1, TCF25, TCOF1, TCP1, TDRD3, TENT4B, TERF1, TET2, TEX10, TFB1M, THAP11, THOC1, THOC2, THOC5, THRAP3, TMA16, TMPO, TNRC6B, TOE1, TOP1, TOP2A, TPH1, TPM3, TPR, TPX2, TRA2A, TRA2B, TRIM28, TRIM39, TRIM56, TRIP12, TRMT1, TRMT1L, TRMT2A, TSKS, TSLIG3A, TSPYL1, TSR1, TTC3, TTN, TUBA1A, TUBA4A, TUBB, TUBB4B, TUT7, TXN, TXNDC12, TXNDC5, TXNL4A, TXNRD1, TYK2, U2AF1, U2SURP, UBA1, UBA52, UBA6, UBE2O, UBR5, UGGT1, UGGT2, UPF1, UPF3B, URB1, URB2, USP10, USP15, USP19, USP36, USP39, USP9X, UTP11, UTP14A, UTP18, UTP20, UTP4, UTRN, VIM, VRK2, WDR12, WDR18, WDR3, WDR33, WDR36, WDR43, WDR46, WDR5, WDR6, WDR74, WDR75, WDR77, WDR81, WIZ, XRCC5, XRCC6, XRN2, YBX1, YBX3, YLPM1, YTHDC2, YTHDF2, YWHAB, YWHAE, YWHAQ, YWHAZ, ZBTB1, ZBTB11, ZBTB24, ZC2HC1A, ZC3H11A, ZC3H12B, ZC3H13, ZC3H15, ZC3H3, ZC3H4, ZC3H8, ZC3HAV1, ZCCHC3, ZCCHC9, ZFR, ZFX, ZFY, ZKSCAN2, ZKSCAN8, ZNF16, ZNF184, ZNF217, ZNF22, ZNF24, ZNF275, ZNF276, ZNF292, ZNF326, ZNF346, ZNF358, ZNF460, ZNF48, ZNF483, ZNF512, ZNF629, ZNF638, ZNF664, ZNF668, ZNF689, ZNF724, ZNF768, ZNF770, ZNF771, ZNF787, ZNHIT6, ZRANB2, ZYX
